Gene lists read by software from the paper's tables and supplementary files (Rummagene). Names were converted to human gene symbols, whatever the organism studied; row order is not kept.

Genes (406): ABHD2, ABI1, ACSL1, ACSM3, ACTB, ACTG1, ACTR2, ADGRD1, AGAP6, AGPAT2, AK4, ALCAM, ALDH1A1, ALDOA, ALOX5AP, ANKRD61, ANP32E, ANPEP, ANXA11, AP5B1, APCDD1, APLP2, APMAP, AQP9, ARF1, ARF4, ARHGAP22, ARHGDIA, ARMH1, ARPC4, ARRDC5, ATP5F1E, ATP5ME, ATP5MJ, ATP6AP1, ATP6V0D1, ATP6V1A, ATP6V1C1, B4GALT1, B4GALT5, BACE1, BASP1, BCL3, BMAL2, BRAP, BSG, C1RL, C20orf96, CACNA2D3, CAPN1, CCDC14, CCND3, CCR1, CD164, CD1A, CD200R1, CD55, CD82, CDC42EP3, CDCP1, CDH26, CDS2, CEACAM19, CENPO, CFL2, CHD1L, CHMP3, CHRNA10, CHSY1, CKAP4, CLEC4D, CLIC4, CLU, COMMD5, COPS9, COX19, CPEB4, CPLANE1, CPT1A, CR1, CRAT, CREB5, CREBZF, CREG1, CSTA, CTSA, CTSB, CTSD, CTSK, CXCR1, DACH1, DAZAP2, DCAF12, DCUN1D4, DGAT2, DHX57, DOCK1, DSC2, DSE, DST, DTX4, DUSP3, DYNC2H1, DYSF, EIF4E3, ELK3, ELOB, EMB, ENGASE, EPM2A, EVI2A, F5, FAAH, FAM53C, FAM89A, FAM8A1, FAM9B, FCGR1A, FGD6, FHIP2A, FLOT1, FOLR3, FPR1, FPR2, FRY, FURIN, FZD5, G6PD, GAPDH, GAS6, GASK1B, GBA1, GCA, GK, GLIPR2, GLMP, GLRX, GM2A, GNA15, GOLGA4, GOLGA8R, GOLPH3, GPR27, GPR35, GPR84, GPRIN3, GRINA, GSN, GSR, GYG1, H2AJ, HLX, HMGXB3, HNRNPL, HP, HPS6, HS2ST1, HSD3B7, ID1, IGF2BP3, IGFBP7, IL10, IL10RB, IL1RN, IMPA2, ITGA1, ITGAM, ITGB7, ITPR1, ITPRIP, KCNC4, KCNE3, KCNJ15, KIAA2013, KLHL2, KLHL5, LAMB2, LAMC1, LAMP2, LAMTOR2, LAPTM5, LASP1, LBR, LCP1, LEPR, LGALS1, LGR4, LHFPL2, LILRA6, LILRB4, LIMK2, LITAF, LMNA, LMNB1, LUC7L, MAN2B2, MAPK1IP1L, MAPK3, MATCAP1, MBOAT7, MCEMP1, MCFD2, MCTP2, MGAM, MGAT2, MGST1, MKI67, MMP19, MMP25, MOB1B, MPO, MRPL28, MRPL33, MSRB1, MT1X, MTAP, MTX1, MXD1, MXRA7, MYCBP, MYO15B, NAMPT, NBR1, NCF4, NDUFA11, NDUFB1, NDUFB9, NDUFS8, NEU1, NFE2, NFIL3, NHS, NIBAN1, NIBAN2, NOL9, NPHP3, NPTN, NRAS, NRM, NUP153, NUP214, OGFR, OR5AN1, OST4, PAN2, PDE4DIP, PDLIM7, PELO, PGAM1, PGD, PKM, PLA2G7, PLBD1, PLBD2, PLEKHG2, PLIN3, PNP, POLR2L, PPARG, PPFIBP2, PPM1M, PPP1CC, PPP1R3B, PPP2R1A, PRKAR1A, PRLR, PRPS2, PRRG1, PRRG4, PSMB5, PTAFR, PTGS1, QNG1, QPCT, QSOX1, R3HDM4, RAB13, RAB14, RAB1A, RAB1B, RAB3IP, RAB44, RAB8B, RABAC1, RAD23B, RBM6, RFLNB, RHOU, RIOX2, RNASE2, RNASE3, RNF185, RNF24, RSU1, RTL8C, RTN1, RTN3, S100A10, S100A12, S100A4, S100A6, S100A8, S100A9, SASH3, SCCPDH, SCD, SELL, SEPHS2, SERPINB1, SERPINB10, SETD1B, SH3BGRL3, SH3PXD2B, SHISA5, SHKBP1, SIRPA, SIRPD, SKA3, SLC14A2, SLC18B1, SLC19A2, SLC24A4, SLC25A20, SLC25A37, SLC2A3, SLC35A4, SLC36A1, SLC38A2, SLC39A8, SLC61A1, SLC6A6, SLC9A1, SNX12, SNX29, SOCS3, SOCS5, SPATA13, SQOR, SREK1, SRGAP3, SRGN, SSR4, ST14, STAU1, SURF4, TAF13, TAGLN2, TALDO1, TAPBP, TBC1D22B, TCN2, TDRD9, TEN1, TLR8, TMBIM6, TMED2, TMEM127, TMEM167A, TMEM167B, TNFAIP6, TNFSF8, TNIP1, TNNT1, TOR4A, TP53INP2, TPM4, TPST2, TRIM25, TRIM7, TSHZ3, TSPO, TTC17, TUBA1C, TXN, UBA52, UBAP1, UBE2G2, UBQLN2, UQCR11, UQCRQ, VAPA, VAT1, VENTX, VIM, VNN2, VPS26A, VWA5A, WASF1, WBP1L, WDR59, WDR75, WIPF2, ZBED11, ZBTB44, ZDHHC20, ZFAND3, ZMAT2, ZMYND11, ZNF175, ZNF202, ZNF266, ZNF438, ZNF532, ZNF589, ZNF783, ZYX
Column: jci-133-166741-s078.xlsx-Fig_3E-c1_1
Caption: Supporting data values

Genes (401): ABCA1, ABI2, ABRACL, ACAA2, ACOT13, ACTR3, ACVR2B, ADAP2, AFG2A, AFG3L2, AIF1, AJAP1, ANAPC13, ANGEL1, ANKRD22, ANKRD26, ANXA4, APBA1, APOBEC3C, ARF6, ARHGAP1, ARHGDIB, ARID5B, ARL6IP5, ARPC1A, ARPC5L, ASAP3, ATL2, ATOX1, ATP5MC3, ATP5PD, ATP5PO, ATP6V0E1, ATP6V1D, ATP6V1E1, BACC1, BAG3, BAK1, BCL10, BCL2A1, BLOC1S1, BOD1, BORCS8, C2, C3AR1, CACNB2, CALM3, CAPZB, CARD6, CCDC66, CCDC88C, CD274, CD2BP2, CD47, CD63, CD81, CDIP1, CDK5, CDK5RAP2, CDYL2, CFL1, CHCHD7, CHIC1, CHLSN, CHML, CHMP2A, CHMP4B, CHMP5, CHN2, CHURC1, CIC, CLN8, CMC2, CMTM6, CNIH4, CNN2, COX17, COX6A1, COX7B, COX8A, COXFA4, CPAP, CPED1, CSF2RB, CSNK2B, CSTB, CTNND1, CTSL, CXCL16, CYSLTR2, CYSTM1, DAGLA, DBI, DBNDD2, DCTN6, DDA1, DDX31, DERL1, DESI1, DGLUCY, DHRS11, DNAJC15, DNAJC3, DPH3, DPY30, DTX3L, DYNLL1, DYNLRB1, EHD1, ELMO2, ELOC, EMC3, ENY2, EPB41L2, ETFB, FADD, FAM107B, FAM120AOS, FAM20A, FAM89B, FBP1, FBXO6, FCER1G, FCGR3A, FCGR3B, FFAR2, FLVCR2, FMO4, FRRS1, FTCDNL1, FXN, GARRE1, GCNT1, GLUL, GNG10, GNS, GOLT1B, GPR137B, GRB2, GSTK1, GSTO1, H1-2, H1-4, H2BC18, H2BC21, H4C9, HEMK2, HSBP1, HSP90AB1, HSPD1, ID1, IDH3A, IFITM1, IFITM2, IFITM3, IFNAR2, IGIP, IMPDH2, IRF2, IRF2BPL, JADE1, JAK3, KCNJ2, KCTD11, KLF12, KLHDC1, KLHDC7B, KREMEN1, L1TD1, L3HYPDH, LAIR1, LAMTOR3, LAPTM4A, LDHA, LILRA5, LILRB2, LMO2, LRPAP1, LRRC19, LSM10, LSM6, LXN, LY96, MAD2L1BP, MAF, MAFB, MAN1A1, MAN1C1, MAP3K8, MAP7D3, MAPDA, MARCHF2, MARCO, MCMBP, MCRIP1, MGST3, MICB, MLLT1, MMS22L, MOB1A, MPDU1, MRPL44, MRPL47, MRPS16, MRPS18C, MRPS25, MS4A4A, MSMO1, MT2A, MTHFD2, MTPN, MYD88, MYL12A, MYL12B, MYL6, NAP1L1, NCAPD3, NCAPG2, NDUFA6, NDUFB3, NDUFB4, NDUFC1, NDUFS7, NDUFV2, NEMP1, NID1, NKTR, NLE1, NPC2, NR1D2, NRBF2, NUP188, OLIG1, ORMDL2, OSGEPL1, OSTF1, OSTM1, P2RY1, PARP9, PCCA, PCDH12, PDLIM2, PER3, PFN1, PHLPP2, PHTF2, PIK3AP1, PIM1, PIM3, PLAC8, PLEKHO2, PLIN2, POLD4, POMP, POP5, PPP1R11, PPP1R2, PPP6R1, PRDX5, PRELID3B, PRR5L, PSENEN, PSMB2, PSMB3, PSMD8, PTGER2, PTP4A2, PTPN1, PTPRJ, RAB10, RAB37, RAB6A, RABGAP1L, RAC2, RAP2C, RBFA, RBM18, RBM4B, RBX1, RCCD1, REXO2, RFC3, RGL1, RHOBTB3, RNF181, RRAGA, RSAD1, RTTN, S100Z, SAAL1, SAR1A, SARNP, SASH1, SCGB3A2, SELPLG, SERF2, SERPINA1, SETD9, SEZ6L, SF3B6, SFMBT2, SGTB, SIGLEC10, SIGLEC5, SLAMF7, SLC18A1, SLC31A2, SLC8A1, SLC8B1, SMAD1, SMC2, SMG8, SMIM30, SMPDL3A, SNAP29, SNED1, SNRPD1, SOD2, SPCS1, SPPL2A, SPRING1, SRD5A3, SRP19, SSBP1, STK40, STOM, STON2, STXBP2, SUMO1, SUMO2, SUPT4H1, SWAP70, SYNGR2, SYS1, SYT11, TAF10, TAF12, TBC1D10A, TBX19, TERF2IP, THAP2, THOC1, TIFA, TIMP1, TM2D2, TMA16, TMED3, TMED8, TMEM176A, TMEM176B, TMEM185B, TMEM50A, TMEM9B, TMSB10, TMSB4X, TNF, TOR1AIP1, TPPP3, TRAPPC5, TRIM21, TRIM69, TRMT13, TTF2, TUBA1A, TUBA1B, TXN2, TXNL4A, UBA5, UBC, UBE2B, UBE2F, UBE2J1, UBE2L3, UBL5, UFD1, UQCRB, USB1, USP36, UTRN, VAMP5, VDR, VOPP1, WBP2, WDR1, XPO4, XYLB, XYLT1, YIPF1, YIPF2, YWHAH, ZCWPW1, ZDHHC12, ZMAT1, ZNF223, ZNF337, ZNF485, ZNF530, ZNF546, ZNF577, ZNF736, ZNHIT1
Column: jci-133-166741-s078.xlsx-Fig_3E-c2_1
Caption: Supporting data values

Genes (193): ABHD17A, ABI2, ACAD11, ACP6, ACTG2, ACVR2B, ADAMTSL3, ADAT2, AFF3, AFG2A, AJAP1, ALKBH2, AMY2B, AMZ1, ANKRD26, ANKRD36C, ANKS3, ANXA3, APBA1, AQP7, ARHGEF26, ARHGEF4, ARHGEF9, ATAT1, ATL2, ATP8A1, BEND6, BNC2, BSCL2, C1S, CABP1, CACNB2, CCDC122, CD1C, CD1E, CD22, CEP290, CEP83, CHIC1, CLEC2D, COL4A4, COQ10A, CPAP, CYB5R5, DDX31, DENND11, DEXI, DHCR24, DIP2A, DNHD1, EPHA4, EPPIN, ESRP2, F2RL2, FAM161A, FAM229A, FOXM1, FOXRED1, GARRE1, GJA1, GOLGA8N, GRIN2C, GSDMB, H2AC11, HHLA2, HLA-DQB2, ID1, IGIP, IL11RA, IL23A, IL5RA, ITGB5, ITIH4, JADE1, JMJD7-PLA2G4B, KAT2A, KCNAB1, KCNJ13, KCNJ16, KCNJ6, KLF12, KLHDC1, LAT, LEAP2, LHX4, LMCD1, LMO7, LRRC8E, LXN, MAN1C1, MAP4K1, MMS22L, MPHOSPH9, MPPED2, MROH7, MTOR, NANP, NAPSA, NAT9, NBPF15, NCAPD3, NCAPG2, NKG7, NKTR, NLE1, NME9, NPB, NPIPA1, OSCP1, OSGEPL1, OTUB2, OXNAD1, PAIP2B, PAX6, PHLPP2, PHOSPHO1, POLR1E, PPFIBP1, PRPF39, PTPDC1, RAB37, RASEF, REDIC1, RNFT2, RRP1, RSKR, RTTN, SAMD12, SARNP, SCN2B, SDC4, SEL1L3, SEPTIN3, SEZ6L, SFMBT1, SH3PXD2A, SHPRH, SLC12A2, SLC16A4, SLC18A1, SLC1A3, SLC35G1, SLC35G2, SLC5A3, SNED1, SPIN2A, SPIN3, STK31, SUPV3L1, TARBP1, TBC1D10A, TDRD6, THNSL2, THOC1, THSD4, TMA16, TMEM108, TMEM182, TMPRSS3, TNC, TNR, TOGARAM2, TRMT13, TSSK3, TUBGCP4, UBE3D, UNC5CL, UPF3A, USP28, USP36, USP49, XYLB, XYLT1, ZBTB40, ZIK1, ZMAT1, ZNF101, ZNF154, ZNF182, ZNF221, ZNF337, ZNF33B, ZNF461, ZNF485, ZNF530, ZNF577, ZNF660, ZNF667, ZNF736, ZNF74, ZNF780B, ZNF883, ZSCAN12
Column: jci-133-166741-s078.xlsx-Fig_3E-c3_1
Caption: Supporting data values

Genes (669): AAK1, ABHD17A, ABI3, ABLIM1, ACP1, ACSL1, ACTN1, ADAM8, ADGRG1, ADIPOR1, ADISSP, ADK, AGFG1, AHR, AHSP, AIF1, AKAP13, AKT2, ALAS2, ALDOA, AMFR, ANAPC16, ANK3, ANKRD13D, ANKRD26, ANKRD36C, ANKRD44, ANP32B, ANXA11, AOAH, AP1S2, APBA2, APLP2, APMAP, APOBEC3G, APOBR, APOL3, APOL6, APRT, ARF5, ARGLU1, ARHGEF6, ARL4A, ARL5A, ARPC2, ASCC2, ASPH, ATF7IP, ATP2B4, ATP5F1E, ATXN1, BACH2, BAG1, BANK1, BASP1, BATF, BCL2L1, BCL2L11, BDP1, BIRC6, BLVRB, BMP2K, BNIP3L, BPGM, BPTF, BRD10, BRD8, BRI3, BSG, BST2, BTG1, C12orf57, C1QA, C1QB, C1QC, C1orf21, C3AR1, C9orf78, CA1, CABIN1, CALM2, CAND1, CAPN2, CAPZA1, CBX5, CCDC14, CCL4, CCNDBP1, CCNL1, CCR6, CD14, CD163, CD22, CD247, CD300A, CD300E, CD36, CD37, CD4, CD48, CD52, CD68, CD7, CD72, CD79A, CD79B, CD93, CDC34, CDK12, CEBPD, CEBPZ, CELF2, CES1, CFD, CFP, CHCHD3, CHMP2A, CHPT1, CHST12, CHST2, CLEC12A, CLEC4A, CLEC4E, CLIC3, CMC1, CMKLR1, CMPK2, CNIH4, CNN2, COBLL1, COMMD4, COMMD6, CORO1A, COX5A, COX7C, CPVL, CREG1, CSF3R, CSGALNACT2, CST3, CST7, CSTA, CSTB, CTBP2, CTDSP1, CTSA, CTSC, CTSS, CTSW, CWC25, CX3CR1, CXCR4, CYBA, CYP1B1, DAZAP2, DCAF12, DDIT4, DDX17, DDX19A, DDX60, DECR1, DENND5B, DENND6A, DHRS7, DIP2A, DPM2, DPP8, DPYD, DTX3L, EEF1A1, EEF1B2, EEF1D, EEF2, EFHD2, EHBP1L1, EIF1, EIF1B, EIF2AK1, EIF2AK2, EIF3A, EIF3D, EIF3E, EIF3F, EIF3K, EIF3M, EIF4B, EIF4E3, EML4, EPS15L1, EPSTI1, ERGIC1, ERP29, ETS1, ETS2, FAM110A, FAM89B, FAU, FBL, FBP1, FBXO7, FCER1G, FCER2, FCGR2B, FCGR3A, FCGRT, FCMR, FCN1, FCRL1, FCRL2, FCRLA, FECH, FGFBP2, FIS1, FKBP5, FKBP8, FLNA, FLT3, FOSL2, FOXO1, FOXO3, FPR1, FTL, FXYD5, FYN, G2E3, GABARAPL2, GAPDH, GBP1, GBP2, GBP4, GBP5, GCA, GCC2, GCH1, GFOD1, GFUS, GGNBP2, GHITM, GLRX5, GLUL, GNAQ, GNAS, GOLGA3, GOLGA4, GOLGA8A, GOLGB1, GPATCH8, GPR65, GPRIN3, GPX4, GRN, GSPT1, GSTP1, GTF3C6, GUK1, GYPB, GYPC, GZMA, GZMB, H2AC20, H2AZ2, H4C3, HAGH, HAPLN3, HAVCR2, HBA1, HBA2, HBB, HBD, HBM, HBQ1, HDGF, HINT1, HIP1R, HMGB2, HNRNPH1, HOPX, HPS1, HSH2D, ICE2, ID2, IFI16, IFI27, IFI27L2, IFI35, IFI44, IFI44L, IFI6, IFIH1, IFIT1, IFIT1B, IFIT2, IFIT3, IFITM1, IFITM3, IFNGR1, IFT57, IFT80, IGFBP7, IGLL5, IL13RA1, IL16, IL1R2, IL2RB, IL2RG, INO80, IPO9, IQSEC1, IRAK3, IRF1, IRS2, ISCA1, ISG15, JAK2, JAML, JDP2, JPT1, KAT6B, KCTD12, KLF2, KLF6, KLF9, KLHL24, KLHL42, KLRC1, KLRD1, KLRF1, KRT10, KRT8, KYAT3, LAIR2, LAMP5, LAP3, LBH, LDHB, LGALS3, LGALS3BP, LHFPL2, LILRA5, LILRB2, LILRB4, LIPA, LMNA, LRCH1, LRP1, LST1, LTB, LY86, LYZ, MACF1, MAP2K3, MAP3K2, MARCKS, MARF1, MATK, MEGF9, METRNL, METTL9, MIF, MIMS2, MKRN1, MNAT1, MNDA, MOB2, MPP1, MRPL21, MS4A1, MS4A4A, MS4A6A, MSN, MT1E, MT2A, MTSS1, MX1, MX2, MXD4, MXI1, MYC, MYH9, MYL4, MYO1G, MYOF, MYSM1, MZT2A, MZT2B, N4BP2L2, NACA, NADK, NAGK, NAIP, NAPRT, NBEAL1, NCF2, NCF4, NEK8, NFKBID, NHERF1, NIN, NKAP, NKG7, NKTR, NLRP1, NME3, NMI, NNT, NOP53, NPM1, NPRL3, NR1H2, NSA2, NSD1, NUDT4, NUP214, OAS2, OAS3, OGT, ORMDL1, OSBPL10, P2RX5, P2RY10, PADI4, PAG1, PARP12, PARP14, PARP8, PARP9, PARVG, PAX5, PCGF3, PCNX1, PDLIM1, PFDN5, PFN1, PGD, PHC2, PHF12, PHF20, PHF3, PIK3IP1, PITHD1, PKIG, PKN2, PLBD1, PLEKHF2, PLIN2, PLPP5, PLSCR1, PNP, POMP, POU2AF1, POU2F2, PPIP5K2, PPM1G, PPP1CA, PPP1R18, PPP1R35, PPP2R5C, PPT1, PRDX2, PRDX6, PRF1, PRKD3, PRMT2IP, PSAP, PSIP1, PSMA4, PSMB8, PSMB9, PSMC1, PSMD14, PSME1, PSME2, PSMF1, PTAFR, PTEN, PTGDR, PTGER2, PTPN4, PTPRC, PYHIN1, R3HDM4, RAB27A, RACK1, RAD23A, RALGPS2, RASA2, RBM3, RBP7, RC3H2, RER1, RESF1, RETN, RGCC, RHOC, RHOH, RIOK3, RNASE2, RNF10, RNF130, RNF144B, RNF167, RNF168, RNF187, RNH1, RPIA, RSAD2, RSRP1, RTKN2, RUBCN, S100A12, S100A6, S100A8, S100A9, S1PR4, S1PR5, SAMD3, SAMD9, SAMD9L, SAMSN1, SAP30, SART1, SASH3, SCGB1C1, SDR39U1, SEC11A, SEC62, SELENBP1, SERINC1, SERP1, SERPINA1, SFTPA1, SFTPA2, SFTPB, SFTPC, SH2D1B, SIPA1, SIT1, SLAMF6, SLC11A1, SLC16A3, SLC25A24, SLC25A37, SLC25A39, SLC38A2, SLC40A1, SLC7A7, SMDT1, SMPD1, SNAPC3, SNCA, SNX2, SNX22, SNX3, SNX5, SP110, SPI1, SPN, SPON2, SPTLC2, SRSF1, SRSF11, SSR2, ST3GAL5, ST6GAL1, STAB1, STAT1, STAT2, STK17A, STMP1, STRADB, SUB1, SWAP70, SYNE2, SYPL1, SYTL3, TADA3, TAF1, TALDO1, TAP1, TBC1D5, TBX21, TCF3, TCP11L2, TENT5C, TESC, TET2, THBS1, THEMIS2, TIMP1, TKT, TMEM126B, TMEM154, TMT1A, TNFAIP8, TNFRSF13C, TNFRSF1B, TNFSF10, TNRC6B, TOMM20, TOMM7, TP53I13, TPD52, TPM4, TRABD2A, TRAF5, TRIM22, TRIM52, TRIM58, TRIM73, TRIT1, TSC22D3, TSPAN18, TSPO, TTC14, TTC19, TTC38, TUBB2A, TUT4, TXNDC17, TXNDC9, TXNIP, TYROBP, UBB, UBE2D3, UBE2H, UBE2L6, UBE2W, UBXN1, UBXN6, UBXN7, UHMK1, UNC13D, UPP1, UQCRB, USP24, USP48, UXT, VAMP5, VCAN, VCF1, VIM, VPREB3, VPS13C, VPS28, WARS1, WASHC4, WEE1, XAF1, XRN1, YBX1, YBX3, YJU2, YPEL3, ZBTB16, ZBTB20, ZBTB25, ZBTB38, ZC3H11A, ZCCHC7, ZFP36L1, ZFP36L2, ZNF217, ZNF280D, ZNF302, ZNF33A, ZNF644, ZNF92, ZNHIT6, ZYX
Column: jci-133-166741-s078.xlsx-Fig_4B-UDON_Cluster
Caption: Supporting data values

Paper: PMC10645394 (part 2 of 2)
